Paper: PMC11344363
Gene lists read by software from the paper's tables and supplementary files (Rummagene). Names were converted to human gene symbols, whatever the organism studied; row order is not kept.

Column: 13018_2024_Article_4997.nxml-Table_3-ATP13A2
Genes (12): AGO1, ANK3, CACNB2, DDX3X, ECE1, ITGA8, LAMC1, POGK, RNF11, TGFB2, WDTC1, ZBTB18

Column: 13018_2024_Article_4997.nxml-Table_3-SIRT1
Genes (11): ACVR1B, CAPRIN1, FAM222B, FZD4, HIF1A, MAB21L1, RASSF3, SHOC2, SORL1, SP1, ZBTB42

Column: 13018_2024_Article_4997.nxml-Table_3-GIT1
Genes (11): AKAP1, BCAM, CLTC, ITGA3, MINK1, NLK, PNPLA6, SLC35E1, ZCCHC2, ZNF516, ZNF544

Column: 13018_2024_Article_4997.nxml-Table_3-MAP4K3
Genes (11): ALS2, DYRK1A, GPD2, MCFD2, MICAL3, MN1, NPAS2, PREPL, RANBP2, STK4, USP37

Column: 13018_2024_Article_4997.nxml-Table_3-MYH9
Genes (11): ACVR2B, ARIH2, ATXN7, BLTP1, CELSR1, GSK3B, KIT, KPNA4, NAA15, PLXND1, TET2

Column: 13018_2024_Article_4997.nxml-Table_3-CLCN3
Genes (11): AUTS2, CDCA7L, CEP85L, E2F3, GCNT2, MGAT4B, MIER3, OSTM1, PDE4D, PODXL, SOX4

Column: 13018_2024_Article_4997.nxml-Table_3-PPP1R9A
Genes (11): FZD6, HSPA5, PDE7A, RLIM, RUNX1T1, SLC24A2, SLC25A37, SNTB1, SULF1, TAF9B, TSPAN6
